Gene lists read by software from the paper's tables and supplementary files (Rummagene). Names were converted to human gene symbols, whatever the organism studied; row order is not kept.

Genes (47): MYH3, RECQL4, TNNT3, ALPL, CPAP, OCRL, COL4A1, PNKP, HNF1B, P3H1, PKHD1, PTEN, L1CAM, TSC1, MYOCD, FGFR3, KMT2D, DYNC1H1, COL2A1, FLNB, PTPN11, DYNC2H1, DNAH5, PEX7, COL1A1, OTX2, EVC2, SETD5, EYA1, RBM8A, FANCB, GNAS, GREB1L, COL3A1, ABCA12, EBP, RUNX2, EFNB1, HRAS, FANCA, CHD7, TSC2, RIT1, B3GALNT2, BRIP1, KAT6B, MYH7
Column: fgene-16-1662801.nxml-TABLE_2-Gene

Genes (5): RASA1, ABCD1, PRRT2, ETFDH, COL11A1
Column: fgene-16-1662801.nxml-TABLE_3-Gene

Paper: PMC12682908
